Source: Rummagene, which extracts columns of genes from supplementary tables. Genes are given as human symbols even where the study used another organism, and not in the table's order.

Genes (11): CDH1, CXCL8, DSG2, ERBB2, IL17A, IL1B, LTB, PGA5, SLC6A2, TGFBR2, TSC1
Column: ijmm-42-03-1473.nxml--Name
Caption: on these genes. In addition, according to the core degree and connectivity, several genes (**Table II**)  Core molecules in the interaction network of paeonol and genesCASP3CASP8CDH1CXCL8ERBB2ICAM1IL17AIL1BPTGS2TGFBR2VCAM1

Genes (11): CASP3, CASP8, CDH1, CXCL8, ERBB2, ICAM1, IL17A, IL1B, PTGS2, TGFBR2, VCAM1
Column: ijmm-42-03-1473.nxml--Gene

Paper: PMC6089764
